Paper: PMC8807326
Source: Rummagene, which extracts columns of genes from supplementary tables. Genes are given as human symbols even where the study used another organism, and not in the table's order.

Column: TCA-13-386-s001.xlsx-Supple_table1_DNA_panel-Supplementary_Table_1_DNA_panel_used_in_next-generation_sequencing
Caption: panel including 407 genes on drug targets, prognostic and diagnostic markers were used (Table **S1**)  Table S1. DNA panel used in next‐generation sequencing Table S2. Adverse events  Click here for additional data file
Genes (50): BCL6, ABCC1, APOBEC3A, B2M, AKT3, BACH1, ARAF, BRAF, AREG, ABCC3, BLM, ARID1B, BCL2L11, AKT1, BCL2L2, AXL, BCORL1, ARID1A, ABCB1, AXIN1, CALR, APOBEC3B, BIRC7, APLNR, BRD7, ALK, AURKB, AXIN2, ATR, BRCA2, AURKA, BCOR, ABL2, ATM, BRCA1, ARID2, BCL2, BRIP1, AR, BAP1, AKT2, ATRX, APC, BARD1, ASNS, ABL1, BCL2A1, APCDD1, ASXL1, ABCG2

Column: TCA-13-386-s001.xlsx-Supple_table1_DNA_panel-Unnamed_1
Genes (50): CDK6, CUL4A, CDKN1A, CCND2, CDKN2C, DNMT3A, DOT1L, EML4, CCNE1, CDKN2A, CHEK1, CDX2, CASP8, DPYD, EGFR, CTNNB1, CARD11, CHD4, CDH2, CHUK, DNMT1, CCND3, CDK8, CBL, CDH1, DICER1, CDKN2B, CD79A, CDK1, CEBPA, EIF1AX, DDR2, CREBBP, CBLB, DIS3, CDKN1B, CDC73, CBFB, CHEK2, CDH5, CD79B, CCND1, CYP17A1, EGF, CSF1R, CDK12, CSF3R, CDK4, CIC, CD274

Column: TCA-13-386-s001.xlsx-Supple_table1_DNA_panel-Unnamed_2
Genes (50): FBXW7, FANCF, EPHA3, ETS1, FANCD2, ERCC3, EP300, FAT1, EPHB4, EPHB1, FGF3, ETV1, FANCI, ETV6, ERBB3, FGF10, FGF1, ERCC4, FANCL, ETV4, FGF23, ERCC2, FCGR2B, FANCE, ERCC5, FGF4, ERCC1, ESR1, EPHA7, ERCC6, FANCM, FGF2, EWSR1, ETV5, EZH2, EPHA2, ERBB4, ABRAXAS1, FGF5, FANCC, ERBB2, FGF14, FANCG, FGF19, FGF18, ERG, EPHA6, EPHB6, FANCA, FAT3

Column: TCA-13-386-s001.xlsx-Supple_table1_DNA_panel-Unnamed_3
Genes (49): HIF1A, FGFR2, HLA-DQB1, GLI2, FLT3, GSTP1, FLT1, HELQ, HSP90AA1, HGF, FOXA1, FRS2, GATA1, HDAC2, FGF9, HLA-A, H3C2, HNF1A, HSPH1, G6PD, IDH1, HLA-DQA1, HLA-C, HLA-DPB1, FOXP1, FGFR1, GNAQ, GNAS, GNA11, H3-3A, FOXL2, FLCN, FGF6, FGFR4, HLA-B, HLA-DRB1, FLI1, HRAS, FGF8, FLT4, FGFR3, HLA-DRB5, HLA-DRA, FGF7, GATA2, GATA3, GEN1, HLA-DPA1, HDAC1

Column: TCA-13-386-s001.xlsx-Supple_table1_DNA_panel-Unnamed_4
Genes (50): KAT6A, JAK1, MAP3K1, KCNJ5, MAD1L1, IKBKE, MLH1, MAPK1, KMT2D, KRAS, LRP6, JAK3, JAK2, IDH2, KMT2A, IDO1, MCL1, KDR, MAP2K4, IL1B, MAP3K13, LRP1B, MAP2K1, IGF1R, IRF1, MAP2K2, ITK, MDM4, IGF1, MDM2, KIF5B, MET, INPP4B, IKZF1, IRS2, IGF2, MDC1, LATS2, MITF, IL7R, INSR, IGF2R, LAMP1, MED12, LTK, LATS1, KDM5A, MAP2K7, MEN1, KIT

Column: TCA-13-386-s001.xlsx-Supple_table1_DNA_panel-Unnamed_5
Genes (50): PARP1, MPL, PALB2, NTRK2, PDPK1, MTHFR, PIK3CD, MYCN, NRG1, MYC, PIK3CB, NFKBIA, NCOR1, MSH3, NOTCH1, MTOR, MRE11, NKX2-1, PAX7, NT5C2, PDGFRB, NSD1, PAK1, MYD88, MSH2, MUTYH, MSH6, PAK5, PIK3CA, PARP4, NF2, MYCL, NRAS, MLLT3, PBRM1, NF1, MUS81, NOTCH3, PARP2, PAX3, PDGFRA, NCOA3, NOTCH4, NTRK3, PARP3, NBN, NPM1, PDCD1LG2, NOTCH2, NTRK1

Column: TCA-13-386-s001.xlsx-Supple_table1_DNA_panel-Unnamed_6
Genes (50): RAD21, PML, RAC1, POLQ, PTPN11, RSF1, PLCG1, PKHD1, RPTOR, SDHB, SETD2, ROS1, SDHD, SETBP1, POLD1, RAF1, PMS2, PPP2R2A, RAD51, RAD54L, RUNX1, SDHC, PPARG, RB1, RIT1, PTCH1, RNF43, RAD51C, RELA, POLE, RAB35, PTEN, SDHAF2, PIK3CG, PTCH2, RAD50, PRDM1, RICTOR, RPS6KB1, RAD51D, RRAS2, RHBDF2, PRKCB, SERPINB3, PTPRD, PIK3R1, PPP1R15A, RET, RAD51B, PIK3R2

Column: TCA-13-386-s001.xlsx-Supple_table1_DNA_panel-Unnamed_7
Genes (50): TOP1, TSC1, SH2B3, SMO, TNFAIP3, TTF1, TFRC, TNKS, WEE1, TMPRSS2, SMAD2, SOX2, TSHR, SMARCB1, WRN, TPMT, TNFRSF14, TBX3, SRC, TP53, TGFBR1, UGT1A1, SPOP, TP53BP1, VEGFA, SRSF2, TGFBR2, STAT3, SUZ12, STAG2, TET2, VHL, SMAD4, SYK, SMARCA1, STAT4, SPEN, TOP2A, TYMS, SLX4, XPA, SOCS1, U2AF1, STAT1, STK11, SLC29A1, SF3B1, WT1, TERT, SMARCA4

Column: TCA-13-386-s001.xlsx-Supple_table1_DNA_panel-Unnamed_8
Genes (7): XRCC3, ZNF217, XRCC2, ZBTB16, XRCC1, XPC, ZNRF3
